Paper: PMC9279158 (part 2 of 6)
Source: Rummagene, which extracts columns of genes from supplementary tables. Genes are given as human symbols even where the study used another organism, and not in the table's order.

Column: 41588_2022_1100_MOESM3_ESM.xlsx-Supplementary_Table_3-KEGG_ARRHYTHMOGENIC_RIGHT_VENTRICULAR_CARDIOMYOPATHY_ARVC
Genes (34): ACTN1 ATP2A2 CACNA1C CACNA1F CACNA2D1 CACNA2D2 CACNB1 CACNB2 CACNB3 CACNB4 CTNNA1 DAG1 DSC2 DSG2 DSP GJA1 ITGA1 ITGA10 ITGA3 ITGA5 ITGA6 ITGA7 ITGAV ITGB1 ITGB4 ITGB5 ITGB6 ITGB7 ITGB8 LAMA2 LMNA SGCA SGCB TCF7L2

Column: 41588_2022_1100_MOESM3_ESM.xlsx-Supplementary_Table_3-KEGG_GNRH_SIGNALING_PATHWAY
Genes (68): ADCY2 ADCY4 ADCY5 ADCY6 ADCY7 ADCY9 ATF4 CACNA1C CACNA1F CALM1 CALM2 CALM3 CALML6 CAMK2B CAMK2D CDC42 CGA GNA11 GNAQ GNRH1 HRAS ITPR2 ITPR3 JMJD7-PLA2G4B JUN KRAS LHB MAP2K1 MAP2K3 MAP2K4 MAP2K7 MAP3K1 MAP3K2 MAP3K3 MAP3K4 MAPK1 MAPK10 MAPK11 MAPK12 MAPK3 MAPK7 MAPK8 MAPK9 MMP14 MMP2 PLA2G10 PLA2G12A PLA2G1B PLA2G2A PLA2G2F PLA2G3 PLA2G4A PLA2G6 PLCB2 PLCB3 PLD1 PLD2 PRKACA PRKACB PRKCA PRKCB PRKCD PRKX PTK2B RAF1 SOS1 SOS2 SRC

Column: 41588_2022_1100_MOESM3_ESM.xlsx-Supplementary_Table_3-KEGG_HYPERTROPHIC_CARDIOMYOPATHY_HCM
Genes (35): ACE ATP2A2 CACNA1C CACNA1F CACNA2D1 CACNA2D2 CACNB1 CACNB2 CACNB3 CACNB4 DAG1 IL6 ITGA1 ITGA10 ITGA3 ITGA5 ITGA6 ITGA7 ITGAV ITGB1 ITGB4 ITGB5 ITGB6 ITGB7 ITGB8 LAMA2 LMNA MYBPC3 PRKAB2 PRKAG2 SGCA SGCB TGFB3 TNNT2 TPM1

Column: 41588_2022_1100_MOESM3_ESM.xlsx-Supplementary_Table_3-KEGG_AXON_GUIDANCE
Genes (53): ABLIM1 ABLIM3 ARHGEF12 CDC42 CFL2 CHP1 CXCR4 DPYSL2 EFNA5 EPHA2 EPHA4 EPHB3 EPHB4 FYN GNAI1 GNAI2 ITGB1 LIMK2 MAPK1 MAPK3 NFATC1 NFATC4 NRP1 NTN1 NTN4 PAK3 PAK6 PLXNA1 PLXNA2 PLXNB2 PLXNC1 PPP3CA PPP3R1 RAC2 RAC3 RGS3 RND1 ROBO3 ROCK1 SEMA3B SEMA3E SEMA3G SEMA4A SEMA4B SEMA4D SEMA4F SEMA4G SEMA6B SLIT2 SRGAP2 UNC5A UNC5B UNC5C

Column: 41588_2022_1100_MOESM3_ESM.xlsx-Supplementary_Table_3-KEGG_REGULATION_OF_ACTIN_CYTOSKELETON
Genes (110): ACTN1 APC ARHGEF1 ARHGEF12 ARHGEF4 ARHGEF6 ARPC1B ARPC4 BAIAP2 BCAR1 BDKRB1 BDKRB2 BRAF BRK1 CD14 CDC42 CFL2 CHRM1 CRK CSK CYFIP1 DIAPH1 DOCK1 EGF EZR F2R FGF11 FGF12 FGF17 FGF2 FGF7 FGFR1 FGFR2 GNG12 GSN HRAS IQGAP1 IQGAP2 IQGAP3 ITGA1 ITGA10 ITGA2 ITGA2B ITGA3 ITGA5 ITGA6 ITGA7 ITGAM ITGAV ITGB1 ITGB2 ITGB4 ITGB5 ITGB6 ITGB7 ITGB8 KRAS LIMK2 MAP2K1 MAPK1 MAPK3 MRAS MYH10 MYH14 MYH9 MYL12A MYL12B MYL5 NCKAP1 PAK1 PAK3 PAK6 PDGFC PDGFD PDGFRA PDGFRB PFN1 PIK3CB PIK3CD PIK3CG PIK3R1 PIK3R2 PIK3R3 PIP4K2A PIP4K2B PIP4K2C PIP5K1A PIP5K1C PXN RAC2 RAC3 RAF1 RHOA ROCK1 RRAS RRAS2 SCIN SLC9A1 SOS1 SOS2 SSH1 TIAM1 TIAM2 TMSB4Y VAV1 VCL WAS WASF1 WASF2 WASL

Column: 41588_2022_1100_MOESM3_ESM.xlsx-Supplementary_Table_3-KEGG_PANCREATIC_CANCER
Genes (39): AKT1 ARHGEF6 BAD BRAF CASP9 CDC42 CDK6 CDKN2A E2F2 EGF ERBB2 JAK1 MAP2K1 MAPK1 MAPK10 MAPK3 MAPK8 NFKB1 PIK3CB PIK3CD PIK3R1 PIK3R2 PIK3R3 PLD1 RAC2 RAC3 RAD51 RAF1 RALBP1 SMAD2 SMAD3 SMAD4 STAT1 STAT3 TGFA TGFB1 TGFB3 TGFBR1 TP53

Column: 41588_2022_1100_MOESM3_ESM.xlsx-Supplementary_Table_3-KEGG_HEMATOPOIETIC_CELL_LINEAGE
Genes (60): ANPEP CD14 CD19 CD1D CD2 CD22 CD33 CD34 CD36 CD37 CD3D CD3E CD4 CD44 CD5 CD55 CD59 CD7 CD8A CD8B CR2 CSF1 CSF1R CSF2 CSF3 EPOR FCGR1A FLT3LG GP1BA GP9 HLA-DRA HLA-DRB1 HLA-DRB5 IL11 IL11RA IL1A IL1B IL1R1 IL1R2 IL2RA IL4R IL6 IL6R IL7 IL7R IL9R ITGA1 ITGA2 ITGA2B ITGA3 ITGA4 ITGA5 ITGA6 ITGAM KIT KITLG MS4A1 TFRC TNF TPO

Column: 41588_2022_1100_MOESM3_ESM.xlsx-Supplementary_Table_3-KEGG_VEGF_SIGNALING_PATHWAY
Genes (28): AKT1 BAD CASP9 CDC42 CHP1 MAP2K1 MAPK1 MAPK11 MAPK12 MAPK3 MAPKAPK2 NFATC1 NFATC4 PIK3CD PIK3R3 PLA2G10 PLA2G1B PLA2G2A PLA2G4A PLA2G6 PPP3CA PPP3R1 PRKCG PTGS2 PXN RAC3 SHC2 SPHK1

Column: 41588_2022_1100_MOESM3_ESM.xlsx-Supplementary_Table_3-KEGG_LEUKOCYTE_TRANSENDOTHELIAL_MIGRATION
Genes (52): ACTN1 ARHGAP5 BCAR1 CD99 CDC42 CDH5 CLDN14 CLDN18 CLDN2 CLDN7 CLDN8 CTNNA1 CTNND1 CXCR4 CYBA CYBB ESAM EZR F11R GNAI1 GNAI2 ICAM1 ITGAM ITGB1 ITGB2 MAPK11 MAPK12 MMP2 MYL12A MYL12B MYL5 NCF2 PIK3CB PIK3CD PIK3R1 PIK3R2 PIK3R3 PRKCB PRKCG PXN RAC2 RAP1A RAPGEF3 RASSF5 RHOH ROCK1 THY1 TXK VASP VAV1 VCAM1 VCL

Column: 41588_2022_1100_MOESM3_ESM.xlsx-Supplementary_Table_3-KEGG_PHOSPHATIDYLINOSITOL_SIGNALING_SYSTEM
Genes (41): CALM2 CALM3 CALML6 CDS1 DGKA DGKE DGKQ IMPA2 INPP1 INPP4A INPP4B INPP5A INPP5B INPP5K INPPL1 ITPK1 ITPKA ITPKB ITPR3 PI4KA PI4KB PIK3C2B PIK3C2G PIK3C3 PIK3CB PIK3CD PIK3CG PIK3R1 PIK3R2 PIK3R3 PIP4K2A PIP4K2C PIP5K1A PIP5K1C PLCB3 PLCD1 PLCD3 PRKCB PRKCG PTEN SYNJ1

Column: 41588_2022_1100_MOESM3_ESM.xlsx-Supplementary_Table_3-KEGG_PATHWAYS_IN_CANCER
Genes (159): AKT1 APC APPL1 AR ARNT ARNT2 BAD BAX BCL2 BCR BIRC2 BIRC3 BMP2 BRAF CASP3 CASP9 CBLB CBLC CCDC6 CDC42 CDK6 CDKN1A CDKN2A CDKN2B CRK CSF1R CTBP1 CTBP2 CTNNA1 DAPK1 DVL1 DVL3 E2F2 EGF EGLN1 EGLN2 EGLN3 EP300 ERBB2 ETS1 FAS FGF11 FGF12 FGF17 FGF2 FGF7 FGFR1 FGFR2 FLT3LG FOS FZD1 FZD2 FZD4 FZD8 FZD9 GLI1 GLI2 GSTP1 HDAC1 HIF1A HRAS IL6 ITGA2 ITGA2B ITGA3 ITGA6 ITGAV ITGB1 JAK1 KIT KITLG KLK3 KRAS LAMA1 LAMA2 LAMA3 LAMA5 LAMB1 LAMB2 LAMB3 LAMC1 LAMC2 MAP2K1 MAPK1 MAPK10 MAPK3 MAPK8 MAX MDM2 MECOM MITF MMP1 MMP2 MMP9 NCOA4 NFKB1 NFKB2 NKX3-1 NOS2 PDGFRA PDGFRB PIAS1 PIAS2 PIAS3 PIK3CB PIK3CD PIK3CG PIK3R1 PIK3R2 PIK3R3 PLD1 PML PPARD PRKCA PRKCB PRKCG PTEN PTGS2 RAC2 RAC3 RAD51 RAF1 RALBP1 RALGDS RASSF1 RASSF5 RBX1 RET RUNX1T1 RXRA SMAD2 SMAD3 SMAD4 SMO SOS1 SOS2 SPI1 STAT1 STAT3 SUFU TCF7L2 TFG TGFA TGFB1 TGFB3 TGFBR1 TP53 TPM3 TPR TRAF3 TRAF4 WNT10A WNT10B WNT2B WNT4 WNT5A WNT5B WNT7B WNT9A

Column: 41588_2022_1100_MOESM3_ESM.xlsx-Supplementary_Table_3-KEGG_DILATED_CARDIOMYOPATHY
Genes (35): ADCY4 ADCY6 ADRB1 ATP2A2 CACNA1C CACNA1F CACNA2D1 CACNA2D2 CACNB1 CACNB2 CACNB3 CACNB4 DAG1 ITGA1 ITGA10 ITGA3 ITGA5 ITGA6 ITGA7 ITGAV ITGB1 ITGB4 ITGB5 ITGB6 ITGB7 ITGB8 LAMA2 LMNA MYBPC3 PLN SGCA SGCB TGFB3 TNNT2 TPM1

Column: 41588_2022_1100_MOESM3_ESM.xlsx-Supplementary_Table_3-KEGG_ADHERENS_JUNCTION
Genes (31): ACTN1 CDC42 CTNNA1 CTNND1 EP300 ERBB2 FARP2 FER FGFR1 FYN INSR IQGAP1 MAPK1 MAPK3 NECTIN1 NECTIN2 NECTIN4 PTPRF PTPRM RAC2 RAC3 SMAD2 SMAD3 SMAD4 TCF7L2 TGFBR1 TJP1 VCL WASF1 WASF2 YES1

Column: 41588_2022_1100_MOESM3_ESM.xlsx-Supplementary_Table_3-KEGG_GAP_JUNCTION
Genes (55): ADCY2 ADCY4 ADCY5 ADCY6 ADCY7 ADCY9 ADRB1 CDK1 DRD1 EGF GJA1 GNA11 GNAI1 GNAI2 GNAI3 GNAQ GUCY1A1 GUCY1B1 HRAS ITPR2 ITPR3 KRAS LPAR1 MAP2K1 MAP2K5 MAP3K2 MAPK1 MAPK3 MAPK7 PDGFC PDGFD PDGFRA PDGFRB PLCB2 PLCB3 PRKACA PRKACB PRKCA PRKCB PRKCG PRKG2 PRKX RAF1 SOS1 SOS2 SRC TJP1 TUBA1A TUBA1B TUBA4A TUBA8 TUBB TUBB2A TUBB4B TUBB6

Column: 41588_2022_1100_MOESM3_ESM.xlsx-Supplementary_Table_3-KEGG_CALCIUM_SIGNALING_PATHWAY
Genes (50): ADCY4 ADRB1 ATP2A1 ATP2A2 ATP2A3 ATP2B1 ATP2B4 BDKRB1 BDKRB2 CACNA1A CACNA1B CACNA1C CACNA1F CACNA1H CACNA1I CALM2 CALM3 CALML6 CAMK2D CAMK4 CHP1 CHRM1 CHRNA7 CYSLTR1 ERBB2 F2R GNA11 GNA14 GNA15 GNAQ GRIN1 GRIN2D ITPKA ITPKB NOS2 NTSR1 P2RX4 P2RX6 PDGFRB PLCB3 PLCD1 PLCD3 PLN PPP3CA PPP3R1 PRKCB PRKCG PTAFR SLC25A4 SPHK1

Column: 41588_2022_1100_MOESM3_ESM.xlsx-Supplementary_Table_3-KEGG_COMPLEMENT_AND_COAGULATION_CASCADES
Genes (27): A2M BDKRB1 BDKRB2 C1QA C1QB C1QC C1R C1S C3 C4BPB C5 C8G CD55 CFD CFH CFI CR2 F12 F2R F3 F5 KLKB1 MASP2 PLAT SERPINA1 SERPING1 TFPI

Column: 41588_2022_1100_MOESM3_ESM.xlsx-Supplementary_Table_3-KEGG_MELANOGENESIS
Genes (52): ADCY2 ADCY4 ADCY5 ADCY6 ADCY7 ADCY9 CALM1 CALM2 CALM3 CALML6 CAMK2D CREB3 CREB3L1 CREB3L2 CREB3L4 DVL1 DVL3 EP300 FZD1 FZD2 FZD4 FZD8 FZD9 GNAI1 GNAI2 GNAI3 GNAO1 GNAQ HRAS KIT KITLG KRAS MAP2K1 MAPK1 MAPK3 MITF PLCB2 PLCB3 PRKACA PRKCA PRKCB PRKCG RAF1 TCF7L2 WNT10A WNT10B WNT2B WNT4 WNT5A WNT5B WNT7B WNT9A

Column: 41588_2022_1100_MOESM3_ESM.xlsx-Supplementary_Table_3-KEGG_CELL_ADHESION_MOLECULES_CAMS
Genes (88): ALCAM CADM1 CD2 CD22 CD226 CD274 CD276 CD34 CD4 CD40 CD40LG CD58 CD6 CD86 CD8A CD99 CDH15 CDH3 CDH5 CLDN11 CLDN14 CLDN16 CLDN18 CLDN2 CLDN23 CLDN5 CLDN7 CLDN8 CNTNAP1 CTLA4 ESAM F11R GLG1 HLA-A HLA-B HLA-C HLA-DMA HLA-DMB HLA-DOA HLA-DOB HLA-DPA1 HLA-DPB1 HLA-DQA1 HLA-DQB1 HLA-DRA HLA-DRB1 HLA-DRB5 HLA-E HLA-F ICAM1 ICAM2 ICAM3 ICOSLG ITGA4 ITGA6 ITGAL ITGAM ITGAV ITGB1 ITGB2 ITGB7 ITGB8 JAM2 JAM3 MPZL1 NCAM1 NCAM2 NECTIN1 NECTIN2 NECTIN3 NEGR1 NEO1 NLGN2 NLGN3 NRCAM OCLN PECAM1 PTPRC PTPRF PTPRM SDC1 SDC2 SDC3 SELL SELPLG SIGLEC1 VCAM1 VCAN

Column: 41588_2022_1100_MOESM3_ESM.xlsx-Supplementary_Table_3-KEGG_GLIOMA
Genes (33): AKT1 BRAF CALM2 CALM3 CALML6 CAMK2D CDK6 CDKN1A CDKN2A E2F2 EGF MAP2K1 MAPK1 MAPK3 MDM2 PDGFRA PDGFRB PIK3CB PIK3CD PIK3CG PIK3R1 PIK3R2 PIK3R3 PRKCB PRKCG PTEN RAF1 SHC2 SHC4 SOS1 SOS2 TGFA TP53

Column: 41588_2022_1100_MOESM3_ESM.xlsx-Supplementary_Table_3-KEGG_LONG_TERM_DEPRESSION
Genes (45): BRAF CACNA1A GNA11 GNA12 GNA13 GNAI1 GNAI2 GNAI3 GNAO1 GNAQ GNAZ GUCY1A1 GUCY1B1 HRAS IGF1 ITPR1 ITPR2 ITPR3 JMJD7-PLA2G4B KRAS LYN MAP2K1 MAP2K2 MAPK1 MAPK3 PLA2G10 PLA2G12A PLA2G1B PLA2G2A PLA2G2F PLA2G3 PLA2G4A PLA2G4E PLA2G6 PLCB2 PLCB3 PPP2CA PPP2CB PPP2R1A PPP2R1B PRKCA PRKCB PRKCG PRKG2 RAF1

Column: 41588_2022_1100_MOESM3_ESM.xlsx-Supplementary_Table_3-KEGG_TYPE_II_DIABETES_MELLITUS
Genes (21): ABCC8 CACNA1A CACNA1B CACNA1C HK1 HK2 INSR KCNJ11 MAPK1 MAPK10 MAPK3 MAPK8 PIK3CB PIK3CD PIK3R1 PIK3R2 PIK3R3 PKM SOCS2 SOCS3 SOCS4

Column: 41588_2022_1100_MOESM3_ESM.xlsx-Supplementary_Table_3-KEGG_INTESTINAL_IMMUNE_NETWORK_FOR_IGA_PRODUCTION
Genes (34): CCL25 CCL27 CCL28 CD40 CD40LG CD86 CXCR4 HLA-DMA HLA-DMB HLA-DOA HLA-DOB HLA-DPA1 HLA-DPB1 HLA-DQA1 HLA-DQB1 HLA-DRA HLA-DRB1 HLA-DRB5 ICOSLG IL10 IL15 IL15RA IL6 ITGA4 ITGB7 LTBR MAP3K14 PIGR TGFB1 TNFRSF13B TNFRSF13C TNFRSF17 TNFSF13 TNFSF13B

Column: 41588_2022_1100_MOESM3_ESM.xlsx-Supplementary_Table_4-Watanabe_KRAS_UP
Genes (10): BMP4 DKK4 PITX1 PPP2R2C SLC1A5 SMYD3 SNTB1 SPRY2 TTC9 ZNF511

Column: 41588_2022_1100_MOESM3_ESM.xlsx-Supplementary_Table_4-Watanabe_KRAS_DOWN
Genes (7): BTN3A2 BTN3A3 FABP3 MAP3K14 PGM1 PID1 RRAS2

Column: 41588_2022_1100_MOESM3_ESM.xlsx-Supplementary_Table_4-GSEA_KRAS_50_UP
Genes (47): A2M ADAM8 ANGPTL4 CALB1 CD1A CFHR2 CHGB CXCL5 DHRS9 DOCK4 DYNC1I1 ETV1 ETV5 FABP3 FGF9 G0S2 GLDC GLRX HEY1 HPN HSD11B1 HTR7 IL13RA2 IL33R ITGA2 ITGB2 KIAA1549L KIF5C LILRA6 LMO3 MMP11 NALF2 NRCAM NTM PCDH8 PEG3 PPBP RBP4 RELN SCG3 SCG5 SIGLEC15 SNAP25 SNAP91 ST3GAL6 STC1 TERT

Column: 41588_2022_1100_MOESM3_ESM.xlsx-Supplementary_Table_4-Tian_KRAS_mut_UP
Genes (33): ARSJ ATP1B1 BCL2L14 BMP4 CA12 CACNA1C CARD6 DKK1 DUSP6 FAM169A HOXB5 HOXB6 HOXB8 IL33 KLK10 KLK11 L1TD1 LEMD1 LYZ PHLDA1 PTPN13 RHOBTB3 RNASE1 S100P SERPINB5 SLC7A11 SLCO1B3 SLITRK6 SPATA18 TLR4 TMEM71 TNIK TNS4

Column: 41588_2022_1100_MOESM3_ESM.xlsx-Supplementary_Table_4-Tian_KRAS_mut_DOWN
Genes (26): APBB1 ASXL1 CNNM3 CYP27A1 EDN3 ENPP1 FADS3 FITM2 GNAS HNF4A MYO7A OIT3 PIGU PLA2G12B PLAGL2 POFUT1 PXMP4 SLC22A4 SLC26A2 SLC5A6 SNTA1 SNX21 SORBS1 STARD3 TP53INP2 ZNF853

Column: 41588_2022_1100_MOESM3_ESM.xlsx-Supplementary_Table_4-Pek_KRAS_mut_UP
Genes (33): BUB1B CDCA7 CDK2 CIT ECT2 FOXM1 GGCT GMNN HACD3 ILF3 KIF11 KNTC1 KRT6B LIPG MCM3 NUP37 NUSAP1 PBK POP5 RFC5 RPL6 RPLP0 RPS5 SDHAF3 SHMT2 SLC12A2 SNRPD2 TIMELESS TMPO TRIP13 TROAP TSFM ZNF185

Column: 41588_2022_1100_MOESM3_ESM.xlsx-Supplementary_Table_4-Pek_KRAS_mut_DOWN
Genes (21): ABI3BP APOD CNST CPEB3 CST1 FBXO32 FNBP1 GCNT2 GLDN IFITM3 ILK ITGA8 LRRN2 PTN RELN RUNDC3B SERTAD4 SLC36A1 SMPD1 TCF21 TRPM6

Column: 41588_2022_1100_MOESM3_ESM.xlsx-Supplementary_Table_4-Popovici_BRAF_UP
Genes (31): AQP5 CD55 CRIP1 CTSE DESI1 DUSP4 FSCN1 HOXD3 IRX3 KLK10 MLPH MTCL1 MYRF OSBP2 PIK3AP1 PIWIL1 PLK2 PLLP RASSF6 RBBP8 RBM8A REG4 RSBN1L S100A16 SERPINB5 SLC25A37 SOX8 TM4SF4 TPK1 TRNP1 ZIC2

Column: 41588_2022_1100_MOESM3_ESM.xlsx-Supplementary_Table_4-Popovici_BRAF_DOWN
Genes (29): ACOX1 AIFM3 AMACR APCDD1 ARID3A CBFA2T2 CDX2 CFTR CTTNBP2 DDC GGH GPR15LG HSF5 OSER1 PHYH PLCB4 PPP1R14C PPP1R14D PTPRD PTPRO RNF43 RUBCNL SATB2 SPINK1 TNNC2 TSPAN6 VAV3 ZNF141 ZSWIM1

Column: 41588_2022_1100_MOESM3_ESM.xlsx-Supplementary_Table_4-Leach_BRAF-UP
Genes (34): ANXA3 BTC CEMIP CYSRT1 EPHA2 ETV4 GJB5 ITGB4 KRT7 LAMA3 LAMC2 LPCAT4 MACC1 MARCKSL1 MFSD2A PCSK9 PDX1 PGAP1 PHLDA2 PLCD3 PLEK2 PRRG4 PRSS22 RANBP17 RASAL1 RNF183 S100A14 S100A16 S100A6 SAMD5 SCEL SLC4A11 TRIM29 VILL

Column: 41588_2022_1100_MOESM3_ESM.xlsx-Supplementary_Table_4-Leach_BRAF-DOWN
Genes (22): ARG2 ASPG BEST2 CLDN8 CYP2W1 FGFBP1 HKDC1 HMGCS2 ITPKA MNX1 NAGS NMU PAPSS2 PBLD PRLR SELENBP1 SH3RF2 SLC16A9 SULT1C2 SYBU UGT8 VSIG2

Column: 41588_2022_1100_MOESM3_ESM.xlsx-Supplementary_Table_4-Tian_BRAF_mut_Up
Genes (15): AGR2 AHR ANXA10 DNAH2 ETV5 HOXD1 MORC4 RAB27B REG4 SLC7A11 SOX8 TFF2 TNNT1 TRIM7 ZIC5

Column: 41588_2022_1100_MOESM3_ESM.xlsx-Supplementary_Table_4-Tian_BRAF_mut_DOWN
Genes (31): ACSL6 AIFM3 ARID3A ASCL2 ASXL1 AXIN2 CEBPA CEP68 DIDO1 DUSP18 EPDR1 GGT7 GPR143 KCNK5 MLH1 MOCS3 PLAGL2 POFUT1 PRDX5 PTPRO QPRT RAB32 RNF43 SHROOM2 SHROOM4 SLC39A5 SPINK1 TNNC2 UNKL VAV3 ZSWIM3

Column: 41588_2022_1100_MOESM3_ESM.xlsx-Supplementary_Table_4-Barras_BM1
Genes (25): BASP1 CMTM3 DPT EGR2 F13A1 FBXL7 GAS7 GGT5 GPX7 HEYL ID4 KLHDC7B LTBP2 MAN1C1 NGFR NRROS PIK3CD PPP1R16B PRICKLE1 PTGIS RGL1 RUNX1T1 SLFN11 TM6SF1 TSHZ3

Column: 41588_2022_1100_MOESM3_ESM.xlsx-Supplementary_Table_4-Barras_BM2
Genes (19): ARSL CASP6 CDCA7 CLDN7 ETFA FAHD1 IL17RE KIF11 LTA4H METAP1 MGST1 PIK3R4 POLR3B RAD51 SYAP1 TOM1L1 TPD52 YARS2 ZWINT

Column: 41588_2022_1100_MOESM3_ESM.xlsx-Supplementary_Table_4-Tian_PIK3CA_mut_UP
Genes (17): AQP5 ATP1B1 CALB1 DUSP6 FAM169A HSPA4L KCTD1 KLK10 KLK11 PNPLA3 RAB27B RNASE1 SERPINB5 SLCO1B3 SPATA18 TCN1 TRIM7

Column: 41588_2022_1100_MOESM3_ESM.xlsx-Supplementary_Table_4-Tian_PIK3CA_mut_DOWN
Genes (20): ASXL1 CTNNBL1 CYP27A1 DIDO1 DNTTIP1 DYNLRB1 EIF6 FOXF2 GNG4 KCNK5 OIT3 PLA2G12B PLAGL2 POFUT1 SORBS1 TNS3 TSPAN18 WFDC1 YPEL1 ZSWIM3

Column: 41588_2022_1100_MOESM3_ESM.xlsx-Supplementary_Table_4-KEGG_MAPK
Genes (155): ATF2 ATF4 BDNF BRAF CACNA1A CACNA1B CACNA1C CACNA1F CACNA1H CACNA1I CACNA2D1 CACNA2D2 CACNA2D3 CACNB1 CACNB2 CACNB3 CACNB4 CASP3 CD14 CDC42 CHUK CRK DUSP1 DUSP10 DUSP2 DUSP4 DUSP5 DUSP7 DUSP8 DUSP9 ECSIT EGF ELK4 FAS FGF11 FGF12 FGF17 FGF2 FGF22 FGF7 FGFR1 FGFR2 FLNB FLNC FOS GADD45A GADD45G GNA12 GNG12 HRAS IL1A IL1B IL1R1 IL1R2 JMJD7-PLA2G4B JUN JUND KRAS LAMTOR3 MAP2K1 MAP2K3 MAP2K4 MAP2K5 MAP2K7 MAP3K1 MAP3K11 MAP3K13 MAP3K14 MAP3K2 MAP3K3 MAP3K4 MAP3K5 MAP3K6 MAP4K1 MAP4K3 MAP4K4 MAPK1 MAPK10 MAPK11 MAPK12 MAPK3 MAPK7 MAPK8 MAPK8IP1 MAPK8IP2 MAPK8IP3 MAPK9 MAPKAPK2 MAPT MAX MECOM MKNK1 MKNK2 MRAS NF1 NFATC4 NFKB1 NFKB2 NLK NR4A1 NTF3 NTRK2 PAK1 PDGFRA PDGFRB PLA2G10 PLA2G12A PLA2G1B PLA2G2A PLA2G2F PLA2G3 PLA2G4A PLA2G6 PPM1A PPM1B PPP3CA PPP3CB PPP3R1 PPP5C PRKACA PRKACB PRKCA PRKCB PRKCG PRKX PTPN7 PTPRR RAC2 RAC3 RAF1 RAP1A RAP1B RASA2 RASGRF2 RASGRP1 RASGRP2 RASGRP3 RELB RRAS RRAS2 SOS1 SOS2 SRF STK3 STMN1 TAB2 TAOK1 TAOK2 TAOK3 TGFB1 TGFB2 TGFB3 TGFBR1 TNF TP53

Column: 41588_2022_1100_MOESM3_ESM.xlsx-Supplementary_Table_4-GO_MAPK_ACT
Genes (22): ADRA2A ADRB2 C5 CHRNA7 CXCR4 EGF FGF2 GRM4 MADD MAP3K10 MAP3K11 MAP3K5 MAP3K6 MAP3K9 MAP4K1 MAP4K5 MDFIC PIK3CB PKN1 S1PR2 SOD1 TGFA

Column: 41588_2022_1100_MOESM3_ESM.xlsx-Supplementary_Table_4-GO_BP_PI3K_ACT; 41588_2022_1100_MOESM3_ESM.xlsx-Supplementary_Table_4-REACTOME_PI3K_ACT
Genes (36): AKT1 AKT1S1 AKT2 AKT3 BAD CASP9 CDKN1A CDKN1B CHUK CREB1 FOXO1 FOXO3 FOXO4 GSK3A IRS1 IRS2 MAPKAP1 MDM2 MLST8 MTOR NGF NR4A1 NTRK1 PDPK1 PHLPP1 PIK3CA PIK3CB PIK3R1 PIK3R2 PTEN RHOA RICTOR RPS6KB2 THEM4 TRIB3 TSC2

Column: 41588_2022_1100_MOESM3_ESM.xlsx-Supplementary_Table_5-KEGG_PYRUVATE_METABOLISM
Genes (15): ACAT1 ACAT2 ACSS1 ACSS2 DLD GLO1 HAGH LDHA LDHB MDH2 PCK1 PCK2 PDHA1 PDHB PKLR

Column: 41588_2022_1100_MOESM3_ESM.xlsx-Supplementary_Table_5-KEGG_CITRATE_CYCLE_TCA_CYCLE
Genes (22): ACLY CS DLAT DLD FH IDH3A IDH3B IDH3G MDH1 MDH2 OGDHL PC PCK1 PCK2 PDHA1 PDHB SDHB SDHC SDHD SUCLA2 SUCLG1 SUCLG2

Column: 41588_2022_1100_MOESM3_ESM.xlsx-Supplementary_Table_5-KEGG_PENTOSE_PHOSPHATE_PATHWAY
Genes (27): ALDOA ALDOB ALDOC DERA FBP1 FBP2 G6PD GPI H6PD PFKL PFKM PFKP PGD PGLS PGM1 PGM2 PRPS1 PRPS1L1 PRPS2 RBKS RPE RPEL1 RPIA TALDO1 TKT TKTL1 TKTL2

Column: 41588_2022_1100_MOESM3_ESM.xlsx-Supplementary_Table_5-KEGG_GLUTAMINE_METABOLISM
Genes (21): ASL ASNS CAD CPS1 CTPS1 CTPS2 GFPT1 GFPT2 GLS GLS2 GLUD1 GLUL GMPS LGSN MECP2 NIT2 NR1H4 PFAS PHGDH PPAT SIRT4

Column: 41588_2022_1100_MOESM3_ESM.xlsx-Supplementary_Table_5-KEGG_GLYCOSPHINGOLIPID_BIOSYNTHESIS_LACTO_AND_NEOLACTO_SERIES
Genes (18): ABO B3GALT1 B3GALT2 B3GALT5 B3GNT2 B3GNT4 B3GNT5 B4GALT1 B4GALT2 B4GALT4 B4GAT1 FUT2 FUT3 FUT4 FUT6 GCNT2 ST3GAL4 ST3GAL6

Column: 41588_2022_1100_MOESM3_ESM.xlsx-Supplementary_Table_5-KEGG_O_GLYCAN_BIOSYNTHESIS
Genes (11): B3GNT6 GALNT1 GALNT12 GALNT3 GALNT5 GALNT7 GALNT8 GALNTL6 GCNT3 GCNT4 ST6GALNAC1

Column: 41588_2022_1100_MOESM3_ESM.xlsx-Supplementary_Table_5-KEGG_INOSITOL_PHOSPHATE_METABOLISM
Genes (33): ALDH6A1 IMPA2 INPP1 INPP4A INPP4B INPP5A INPP5B INPP5K INPPL1 ISYNA1 ITPK1 ITPKA ITPKB MINPP1 MIOX PI4KA PI4KB PIK3C2B PIK3C2G PIK3C3 PIK3CB PIK3CD PIK3CG PIP4K2A PIP4K2C PIP5K1A PIP5K1C PLCB2 PLCB3 PLCD1 PLCD3 PTEN SYNJ1

Column: 41588_2022_1100_MOESM3_ESM.xlsx-Supplementary_Table_5-KEGG_METABOLISM_OF_XENOBIOTICS_BY_CYTOCHROME_P450
Genes (44): ADH1B ADH1C ADH4 ADH5 ADH6 AKR1C1 AKR1C2 AKR1C3 AKR1C4 ALDH1A3 ALDH3A1 ALDH3B1 ALDH3B2 CYP1B1 CYP2C18 CYP2C8 CYP2C9 CYP2E1 CYP3A4 CYP3A5 CYP3A7 EPHX1 GSTA1 GSTA2 GSTA4 GSTK1 GSTM1 GSTM2 GSTM4 GSTO1 GSTO2 GSTP1 GSTZ1 MGST1 MGST2 MGST3 UGT1A1 UGT1A10 UGT1A6 UGT1A7 UGT1A8 UGT2B15 UGT2B17 UGT2B7

Column: 41588_2022_1100_MOESM3_ESM.xlsx-Supplementary_Table_5-KEGG_SPHINGOLIPID_METABOLISM
Genes (24): ACER2 ACER3 ARSA ASAH1 ASAH2 B4GALT6 DEGS1 DEGS2 GAL3ST1 GALC GBA1 KDSR NEU4 SGMS1 SGMS2 SGPL1 SGPP1 SGPP2 SMPD2 SMPD3 SPHK1 SPTLC2 UGCG UGT8

Column: 41588_2022_1100_MOESM3_ESM.xlsx-Supplementary_Table_5-KEGG_ETHER_LIPID_METABOLISM
Genes (13): AGPS LPCAT1 LPCAT4 PAFAH1B1 PAFAH2 PLA2G10 PLA2G1B PLA2G2A PLA2G3 PLA2G4A PLA2G6 PLD1 PLD2

Column: 41588_2022_1100_MOESM3_ESM.xlsx-Supplementary_Table_5-KEGG_LINOLEIC_ACID_METABOLISM
Genes (19): AKR1B10 CYP2C18 CYP2C8 CYP2C9 CYP2E1 CYP2J2 CYP3A4 CYP3A5 CYP3A7 JMJD7-PLA2G4B PLA2G10 PLA2G12A PLA2G1B PLA2G2A PLA2G2F PLA2G3 PLA2G4A PLA2G4E PLA2G6

Column: 41588_2022_1100_MOESM3_ESM.xlsx-Supplementary_Table_5-KEGG_FRUCTOSE_MANNOSE_METABOLISM
Genes (34): AKR1B1 AKR1B10 ALDOA ALDOB ALDOC FBP1 FBP2 FCSK FPGT GFUS GMDS GMPPA GMPPB HK1 HK2 HK3 KHK MPI MTMR1 MTMR2 MTMR6 MTMR7 PFKFB1 PFKFB2 PFKFB3 PFKFB4 PFKL PFKM PFKP PHPT1 PMM1 PMM2 SORD TPI1

Column: 41588_2022_1100_MOESM3_ESM.xlsx-Supplementary_Table_5-KEGG_STARCH_SUCROSE_METABOLISM
Genes (52): AGL AMY1A AMY1B AMY1C AMY2A AMY2B ENPP1 ENPP3 G6PC1 G6PC2 GAA GANC GBA3 GBE1 GCK GPI GUSB GYS1 GYS2 HK1 HK2 HK3 MGAM PGM1 PGM2 PGM2L1 PYGB PYGL PYGM SI TREH UGDH UGP2 UGT1A1 UGT1A10 UGT1A3 UGT1A4 UGT1A5 UGT1A6 UGT1A7 UGT1A8 UGT1A9 UGT2A1 UGT2A3 UGT2B10 UGT2B11 UGT2B15 UGT2B17 UGT2B28 UGT2B4 UGT2B7 UXS1

Column: 41588_2022_1100_MOESM3_ESM.xlsx-Supplementary_Table_5-KEGG_NITROGEN_METABOLISM
Genes (23): AMT ASNS CA1 CA12 CA13 CA14 CA2 CA3 CA4 CA5A CA5B CA6 CA7 CA8 CA9 CPS1 CTH GLS GLS2 GLUD1 GLUD2 GLUL HAL

Column: 41588_2022_1100_MOESM3_ESM.xlsx-Supplementary_Table_5-KEGG_LYSOPHOSPHOLIPID_METABOLISM
Genes (65): ADCY1 ADCY2 ADCY3 ADCY4 ADCY5 ADCY6 ADCY7 ADCY8 ADCY9 ADRA1B AKT1 ARHGEF1 BCAR1 CASP3 CRK CXCL8 EGFR FOS GAB1 GNA11 GNA12 GNA13 GNA14 GNA15 GNAI1 GNAI2 GNAI3 GNAO1 GNAQ GNAZ GNB1 GNG2 GSK3B HBEGF HRAS IL6 JUN LPAR1 LPAR2 LPAR3 LPAR4 LYN MAPT MMP2 MMP9 NFKB1 NFKBIA NHERF2 PIK3CB PIK3R1 PLCB3 PLCG1 PLD2 PRKCD PRKCE PRKD1 PTK2 PTK2B PXN RAC1 RELA RHOA SRC TIAM1 TRIP6

Column: 41588_2022_1100_MOESM3_ESM.xlsx-Supplementary_Table_5-KEGG_ARACHNOID_ACID_METABOLISM
Genes (58): AKR1C3 ALOX12 ALOX12B ALOX15 ALOX15B ALOX5 CBR1 CBR3 CYP2B6 CYP2C18 CYP2C19 CYP2C8 CYP2C9 CYP2E1 CYP2J2 CYP2U1 CYP4A11 CYP4A22 CYP4F2 CYP4F3 EPHX2 GGT1 GGT5 GGT6 GGT7 GPX1 GPX2 GPX3 GPX4 GPX5 GPX6 GPX7 HPGDS JMJD7-PLA2G4B LTA4H LTC4S PLA2G10 PLA2G12A PLA2G12B PLA2G1B PLA2G2A PLA2G2C PLA2G2D PLA2G2E PLA2G2F PLA2G3 PLA2G4A PLA2G4B PLA2G4E PLA2G5 PLA2G6 PTGDS PTGES PTGES2 PTGIS PTGS1 PTGS2 TBXAS1

Column: 41588_2022_1100_MOESM3_ESM.xlsx-Supplementary_Table_5-Zhang_C1
Genes (32): A1CF ACE2 AIFM3 AREG ARSL ASCL2 AXIN2 CDHR1 CFTR CXCL14 DDC EREG FABP1 FRMD1 GGH GSPT2 HUNK NAALADL2 NKD1 NOX1 PLCB4 PRAP1 PTPRD PTPRO QPRT RUBCNL SGK2 SLC19A3 SLC26A3 SLC39A5 SLC3A1 VAV3

Column: 41588_2022_1100_MOESM3_ESM.xlsx-Supplementary_Table_5-Zhang_C2
Genes (222): ACTA2 ACTG2 ADAM12 ADAM33 ADAMTS10 ADAMTSL2 ADAMTSL4 ADCY5 ADGRD1 ADRA2C AEBP1 AHNAK2 AKAP12 ANK2 ANKRD65 AOC3 APBB1 APOE ARHGEF17 ARHGEF25 ARHGEF4 ATG9B ATP10A BCAM BGN BOC C3 CACNA1H CARD11 CCDC136 CCDC8 CCDC80 CERCAM CERS4 CHRD CLU CNN1 CNTNAP1 COL11A1 COL1A1 COL1A2 COL6A1 COL6A2 COL8A1 COL8A2 COL9A3 CPT1C CPXM2 CRABP2 CRYAB CSMD2 CTSF DACT3 DES DPYSL3 DTX3 EBF4 EFEMP1 EFEMP2 EFS ELN EMILIN1 ETNK2 EVC EVC2 F13A1 FAM20A FBLN1 FBLN2 FBN1 FBXO17 FBXO2 FLNA FLNC FLT4 FN1 FNDC1 FSTL3 FXYD6 GABBR1 GAS1 GDPD5 GFPT2 GGT5 GLI2 GLI3 GLIS2 GNAO1 GPRASP1 GPSM1 HHIPL1 HMCN1 HSD17B14 HSPB6 HSPB7 HSPB8 HSPG2 HTRA3 IGF2 IGFBP5 IGFBP6 INHBB ISLR ITGA11 ITGA7 ITGAM JPH2 KCNMB1 KIF26B KRT17 L1CAM LCAT LDOC1 LGI4 LIMS2 LMOD1 LTBP2 LTBP3 LYNX1 MAP1A MC1R MDGA1 MEGF6 MEIS1 MEIS3 MFAP2 MFAP4 MGP MMP11 MN1 MRC2 MRGPRF MXRA8 MYH11 MYL9 MYOM1 NES NINL NLGN2 NOTCH3 NPR1 NPTX2 NPTXR NTM NTNG2 NXN NXPH3 OBSL1 OLFML2B P4HA3 PALM PDE1B PDLIM4 PGM5 PILRB PKP1 PODN POPDC2 PRELP PRRT2 PSD PTGER3 PTGIR PTGIS PTPRU RAB3IL1 RAMP1 RASGRP2 RBPMS2 RCN3 RENBP RGMA RIMKLB ROR2 RTL5 RYR2 SCARA3 SCARF2 SERPING1 SFRP4 SHISA4 SIGLEC1 SLC22A17 SLC4A11 SLC4A3 SLIT3 SPACA6 SPEG SPOCK1 SPTBN5 SRRM3 SSC5D STRA6 SYNDIG1 SYNM SYNPO2 TAFA5 TAGLN TCEA2 TENM4 TGFB3 THBS2 THBS4 TIMP3 TMCC2 TMEM200B TNC TNS1 TNXB TPM2 TRO TRPV4 TUBB6 UCHL1 WASF3 WNT9A WTIP ZNF135 ZNF423 ZNF469 ZNF853 ZSCAN18

Column: 41588_2022_1100_MOESM3_ESM.xlsx-Supplementary_Table_5-Zhang_C3
Genes (108): ACP3 ADGRG6 ADTRP AGR2 ALDOB ALOX5 ANPEP AQP3 AQP9 ARSJ B3GALT5 B3GNT7 BCL2A1 BTNL8 C4BPB CA2 CA9 CBFA2T3 CCDC68 CCL18 CD109 CD177 CD209 CD55 CHST6 CRACD CREB3L1 CXCL8 CXCR4 CYTIP DAPK1 DAPP1 DPYD DUSP4 EFNA5 EGLN3 EPHA4 EVI2B FCGBP FFAR4 FPR1 FSCN1 GALNT8 GCNT3 GFI1 GNLY GZMA HYAL1 IL1B IL1R2 IL1RN ITGB7 JCHAIN KLK10 KYNU LCN2 LYZ MLPH MMP1 MT1E MUC1 MUC2 MUC4 MUC5B MYRF NOS2 NXPH4 OLFM4 PI3 PLA2G2A PLA2G4A PLAC8 PLCL2 PLEK PLLP POU2AF1 PRDM8 PRKAR2B PTAFR PTGER2 PTGS2 RAB26 RAB3B RAMP1 RARRES1 RNF125 SAMD5 SECTM1 SERPINA1 SERPINB5 SLC1A1 SLC4A4 SPATA18 SPON1 SPP1 ST6GALNAC1 TENT5C TFAP2A TNFSF9 TOX TREM1 TRIM7 TRNP1 TSPAN1 UBASH3B VSIG2 VSTM5 ZBTB7C

Column: 41588_2022_1100_MOESM3_ESM.xlsx-Supplementary_Table_5-KEGG_SUGAR_AMINO_ACID_NUCLEOTIDE_METABOLISM
Genes (44): AMDHD2 CHIA CHIT1 CMAS CYB5R1 CYB5R3 FCSK FPGT GALE GALK1 GALK2 GALT GCK GFPT1 GFPT2 GFUS GMDS GMPPA GMPPB GNE GNPDA1 GNPDA2 GNPNAT1 GPI HEXA HEXB HK1 HK2 HK3 MPI NAGK NANP NANS NPL PGM1 PGM2 PGM3 PMM1 PMM2 RENBP UAP1 UGDH UGP2 UXS1

Column: 41588_2022_1100_MOESM3_ESM.xlsx-Supplementary_Table_5-KEGG_GALACTOSE_METABOLISM
Genes (26): AKR1B1 B4GALT1 B4GALT2 G6PC1 G6PC2 GAA GALE GALK1 GALK2 GALT GANC GCK GLA GLB1 HK1 HK2 HK3 LALBA LCT MGAM PFKL PFKM PFKP PGM1 PGM2 UGP2

Column: 41588_2022_1100_MOESM3_ESM.xlsx-Supplementary_Table_5-KEGG_GLUTATHIONE_METABOLISM
Genes (50): ANPEP G6PD GCLC GCLM GGCT GGT1 GGT5 GGT6 GGT7 GPX1 GPX2 GPX3 GPX4 GPX5 GPX6 GPX7 GSR GSS GSTA1 GSTA2 GSTA3 GSTA4 GSTA5 GSTK1 GSTM1 GSTM2 GSTM3 GSTM4 GSTM5 GSTO1 GSTO2 GSTP1 GSTT1 GSTT2 GSTZ1 IDH1 IDH2 LAP3 MGST1 MGST2 MGST3 ODC1 OPLAH PGD RRM1 RRM2 RRM2B SMS SRM TXNDC12

Column: 41588_2022_1100_MOESM3_ESM.xlsx-Supplementary_Table_5-KEGG_TYROSINE_METABOLISM
Genes (42): ADH1A ADH1B ADH1C ADH4 ADH5 ADH6 ADH7 ALDH1A3 ALDH3A1 ALDH3B1 ALDH3B2 AOC2 AOC3 AOX1 BUD23 COMT DBH DCT DDC FAH GOT1 GOT2 GSTZ1 HEMK1 HGD HPD IL4I1 LCMT1 LCMT2 MAOA MAOB METTL2B METTL6 MIF NAA80 PNMT TAT TH TPO TRMT11 TYR TYRP1

Column: 41588_2022_1100_MOESM3_ESM.xlsx-Supplementary_Table_5-KEGG_GLYCEROPHOSPHOLIPID_METABOLISM
Genes (76): ACHE ADPRM AGPAT1 AGPAT2 AGPAT3 AGPAT4 CDIPT CDS1 CDS2 CHAT CHKA CHKB CHPT1 CRLS1 DGKA DGKB DGKD DGKE DGKG DGKH DGKI DGKQ DGKZ ETNK1 ETNK2 GNPAT GPAM GPAT2 GPAT3 GPAT4 GPD1 GPD1L GPD2 JMJD7-PLA2G4B LCAT LCLAT1 LPCAT1 LPCAT2 LPCAT3 LPCAT4 LPGAT1 LYPLA1 LYPLA2 MBOAT1 MBOAT2 MBOAT7 PCYT1A PCYT1B PCYT2 PEMT PGS1 PHOSPHO1 PISD PLA2G10 PLA2G12A PLA2G12B PLA2G15 PLA2G1B PLA2G2A PLA2G2C PLA2G2D PLA2G2E PLA2G2F PLA2G3 PLA2G4A PLA2G4B PLA2G4E PLA2G5 PLA2G6 PLD1 PLD2 PLPP1 PLPP2 PLPP3 PTDSS1 PTDSS2

Column: 41588_2022_1100_MOESM3_ESM.xlsx-Supplementary_Table_5-KEGG_FATTY_ACID_METABOLISM
Genes (42): ACAA1 ACAA2 ACADL ACADM ACADS ACADSB ACADVL ACAT1 ACAT2 ACOX1 ACOX3 ACSL1 ACSL3 ACSL4 ACSL5 ACSL6 ADH1A ADH1B ADH1C ADH4 ADH5 ADH6 ADH7 ALDH1B1 ALDH2 ALDH3A2 ALDH7A1 ALDH9A1 CPT1A CPT1B CPT1C CPT2 CYP4A11 CYP4A22 ECHS1 ECI1 ECI2 EHHADH GCDH HADH HADHA HADHB

Column: 41588_2022_1100_MOESM3_ESM.xlsx-Supplementary_Table_6-Leach_et_al_APC
Genes (8): ASCL2 AXIN2 FGFR4 KRT23 MACC1 PROX1 RASSF10 RPS6KA6

Column: 41588_2022_1100_MOESM3_ESM.xlsx-Supplementary_Table_6-Kleeman_Global_Wnt_responsive
Genes (539): ABHD17B AHCYL1 AKR1B1 ALG6 ANAPC5 ANKRD10 AP3B1 APEX1 APPBP2 AQP1 AQP4 ARF6 ARGLU1 ARHGAP27 ARHGAP5 ASCL2 ASF1B ATP5PF AURKB AXIN2 BCAS2 BCL7C BCOR BIRC5 BLTP2 BORA BRCA1 BRCA2 BTF3 BUB1 BUB1B C5orf24 C5orf34 CA2 CAPRIN1 CAPRIN2 CARD11 CARNMT1 CASP8AP2 CBFB CBLL1 CBX1 CBX5 CCNA2 CCNB2 CCND1 CCND2 CCNE2 CCP110 CCT2 CCT3 CCT4 CCT5 CD2AP CD44 CDC20 CDC25C CDC6 CDC7 CDCA4 CDK1 CDKN3 CDO1 CDT1 CDV3 CENPE CENPH CENPI CENPL CENPO CENPP CENPW CES1 CETN3 CFAP20 CFI CHAF1B CHEK1 CHEK2 CHTF18 CHTF8 CIP2A CKAP2 CLDN2 CLPX CMSS1 CMTR2 CNN3 CNNM3 CNOT7 COA6 CPT1A CREB1 CRIM1 CRP CRYM CSRP2 CTBP2 CTC1 CTCF CTNNB1 CTPS1 CUBN CYBRD1 CYP2C18 CYP2C9 CYP3A43 CYP3A5 DCAF17 DCK DCTD DDIAS DDX1 DDX21 DDX5 DEK DHFR DHX15 DHX36 DIAPH3 DIS3 DLD DMD DNAAF2 DNMT1 DRG1 DSCC1 DTYMK E2F1 E2F5 ECT2 EED EEF1D EEFSEC EGFR EHF EIF2A EIF2S1 EIF2S2 EIF2S3 EIF3A EIF3E EIF3F EIF3L EIF3M EIF4A1 EIF5 ELF2 ELP1 ENPP3 EPHB2 EPHB3 EPHB4 ERGIC1 ERH ESRRG ETAA1 EVL EXO1 EZH2 FASTKD2 FBL FBP1 FBXO5 FEN1 FGD1 FGF1 FGFBP1 FIGNL1 FKBP3 FOXM1 FRAS1 FZD1 G2E3 GART GCDH GCFC2 GEMIN4 GFER GINS1 GJB3 GLRX3 GMPS GNAI3 GNPNAT1 GRSF1 GRWD1 GSTM1 GTPBP10 GTPBP4 H2AC7 H2AZ1 H2BC18 HADH HASPIN HAT1 HAUS6 HAUS8 HBA2 HBB HDAC2 HDGF HELLS HEMGN HGH1 HIKESHI HMGA2 HMGB1 HMGB2 HMGB3 HMGN1 HMGN2 HMGN5 HNRNPAB HNRNPR HPF1 HSF1 HSPA8 ICE1 IDE IFFO2 IFITM2 IFT70A ILF3 IMPA2 IMPDH2 INCENP INVS IVD KAT2A KCNE3 KCNN4 KCNQ1 KDM1B KIF18A KIF20A KIF22 KIF23 KIF5B KIFC1 KNSTRN KNTC1 KPNA2 LARP4 LBR LIG1 LIMD1 LIPG LIPT2 LPP LRAT LRIG1 LSM2 LSM5 LUC7L LYPLA1 MACROH2A1 MAGT1 MATN2 MATR3 MBNL3 MCM2 MCM3 MCM4 MCM5 MCM6 MCM7 MEIS2 MELK METTL13 MIS18BP1 MKI67 MOGS MRE11 MRPL1 MRPL13 MRPL3 MRPS22 MSH2 MSH3 MSH6 MSI2 MTBP MTF2 MTHFD1 MTRR MYB NAA15 NACA NAP1L1 NASP NCAPD2 NCOA4 NDUFAF1 NEUROG3 NFIX NINL NMRAL1 NNT NOLC1 NOP56 NOP58 NOTCH1 NOTCH2 NRIP1 NRM NSMCE4A NUCLEOLIN NUF2 NUP155 NUP210 NUP62 NUTF2 NXT1 ORC6 OTC P2RY6 PA2G4 PABPC1 PAICS PAPOLA PAPSS2 PCDH8 PCLAF PCNA PDS5B PDX1 PECR PFKP PHGDH PIK3R1 PITRM1 PIWIL2 PKDCC PLA2G4A PMS1 PNN POLA1 POLB POLD1 POLD2 POLE POLE2 POLR1B POLR1F PPARG PPAT PPID PPP1CB PPP2CA PPP2R3A PPP2R5E PQBP1 PRC1 PRDX4 PRELP PRIM1 PRIM2 PRPF4 PRPS2 PSMA1 PSMA6 PSMB7 PSMC3IP PTEN PWP2 RAB1A RACGAP1 RAD1 RAD21 RAD51 RAD51AP1 RAD54L RASA3 RB1CC1 RBBP4 RBMXL1 REG1A REG4 RFC1 RFC2 RFC3 RFC4 RGCC RGS12 RHOBTB3 RIDA RMDN3 RNF138 ROCK1 ROR2 RPA1 RPGR RPL12 RPL3 RPL32 RPS24 RPS6KA6 RRM1 RRM2 RRP15 RRP1B RRS1 RSF1 RSRC2 RTL10 RUVBL1 RWDD3 SARNP SCARB1 SCLT1 SCOC SDC2 SDC4 SECTM1 SEMA5A SERPINE2 SET SF3A3 SF3B1 SFPQ SFRP1 SFRP5 SGPP1 SH3BGRL SHCBP1 SHMT1 SKA1 SKP2 SLBP SLC12A2 SLC13A1 SLC18A2 SLC19A1 SLC25A5 SLC37A2 SLC40A1 SLC46A1 SLC4A7 SMARCA5 SMC1A SMC3 SMC6 SMOC2 SMPD4 SMYD2 SMYD4 SMYD5 SNRPB2 SNRPD1 SNX5 SOS2 SOX4 SOX9 SP1 SP3 SPAG5 SPATA24 SPPL2A SQOR SRRM1 SRSF1 SRSF2 SRSF3 SRSF6 SRSF7 SSB SSRP1 STMN1 STRAP STYX SYCP3 SYT11 TAF9 TCF12 TCF19 TCP1 TERF1 TFAM TFB2M TGFBR1 THOC1 TIAM1 TIMCC TIMELESS TM9SF2 TMA16 TMEFF1 TMEM107 TMPO TMPRSS15 TOP2A TOX TPMT TRAIP TRIM27 TRIM28 TRIM37 TRIP13 TRIP6 TRMT11 TRMT6 TRNT1 TTK TUBA3D TUBB TUBE1 TUBGCP2 TYMS U2SURP UBAP1 UBE2E3 UBQLN2 UCHL3 UCHL5 UNG USP1 USP14 UTP3 VBP1 VMA21 VRK2 WDR12 WEE1 WTAP XPO1 XRN2 YWHAZ ZDHHC2 ZFHX3 ZFP62 ZGRF1 ZNF148 ZNF207 ZNF24 ZNF277 ZNF548 ZNF593 ZNHIT6
